Paper: PMC12239388
Source: Rummagene, which extracts columns of genes from supplementary tables. Genes are given as human symbols even where the study used another organism, and not in the table's order.

Column: 13287_2025_4476_MOESM1_ESM.docx-0-Antigen
Genes (10): CD163 CD274 CD4 CD63 CD81 CD8A CD9 FOXP3 MRC1 NT5E
